Paper: PMC10172512
Source: Rummagene, which extracts columns of genes from supplementary tables. Genes are given as human symbols even where the study used another organism, and not in the table's order.

Column: fmicb-14-1181519.nxml--Unnamed_0
Caption: on diarrhea-related channel gene expression in weaned piglets under K88-challenged environment are shown in **Table 5**  Effects of ZnO and CT on diarrhea-related channel gene expression in weaned piglets under K88-challenged environmentJejunumAQP3AQP8CFTRNHE3SGLT1NKCC1IleumColon
Genes (6): AQP3, AQP8, CFTR, SLC12A2, SLC5A1, SLC9A3

Column: Table_1.DOCX-1-Gene
Caption: mg/kg zinc oxide +1,000 mg/kg condensed tannins group (ZnO + CT). The basal diet (**Supplementary Table S1**)  Click here for additional data file
Genes (7): AQP3, AQP8, CFTR, SLC12A2, SLC5A1, SLC9A3, TJP1
